Paper: PMC12130075
Source: Rummagene, which extracts columns of genes from supplementary tables. Genes are given as human symbols even where the study used another organism, and not in the table's order.

Column: 335_2025_10111_MOESM1_ESM.docx-0-genesymbol; 335_2025_10111_MOESM1_ESM.docx-1-Genes
Genes (6): FCER1G FCGR2A HCK IL1B SYK TLR2

Column: 335_2025_10111_MOESM1_ESM.docx-1-TF
Genes (33): AHR AR ARNT BACH1 ELF5 FLI1 FOXA1 FOXA2 FOXM1 FOXP2 GATA1 HNF4A JUN JUND KLF5 MITF MYC NR3C1 PBX1 RBPJ RELA RUNX1 SALL4 SMAD3 SMAD4 SPI1 STAT3 TCF4 TP53 TP63 VDR YY1 ZNF217
